Paper: PMC12032240
Gene lists read by software from the paper's tables and supplementary files (Rummagene). Names were converted to human gene symbols, whatever the organism studied; row order is not kept.

Column: 41598_2025_Article_99253.nxml-Table_2-Gene
Genes (22): ABCG5, ALPL, ATP7B, CAPN3, CEP290, CFTR, COL7A1, ETFDH, GAA, GALC, GJB2, HBB, MMACHC, MMUT, OCA2, PAH, PRF1, PTS, SLC22A5, SLC26A4, SMN1, TYR

Column: 41598_2025_Article_99253.nxml-Table_3-Gene
Genes (13): ABCG5, ATP7B, CAPN3, GALC, GJB2, HBB, HPS3, MLC1, OCA2, PTS, SLC22A5, SLC26A4, SMN1

Column: 41598_2025_99253_MOESM1_ESM.docx-0-Genes_in_AR_inheritance_mode_1
Genes (73): ABCA12, ABCB11, ABCB4, ACADM, ACADVL, ACAT1, ADA, AHI1, ALDH3A2, ALDOB, ALPL, ARSA, ASL, ASPA, ASS1, ATP7B, BCKDHA, BCKDHB, BTD, CAPN3, CBS, CC2D2A, CEP290, CFTR, CLN3, CLN5, CLN6, COL17A1, COL7A1, CPLANE1, CPS1, CTNS, DBT, DHCR7, DLD, DMD, DNMT3B, DYSF, EDA, ETFA, ETFB, ETFDH, EVC2, F9, FAH, FANCA, FANCC, FANCD2, FANCG, FANCI, G6PC1, GAA, GALC, GALNS, GALT, GBE1, GCDH, GJB2, GLA, GLB1, GNS, GPR143, HADH, HBB, HEXA, HGSNAT, HLCS, HMGCS2, HPS1, HPS3, IDUA, IVD, LRMDA

Column: 41598_2025_99253_MOESM1_ESM.docx-0-Genes_in_AR_inheritance_mode_4
Genes (73): ABCG5, ABCG8, AMT, ARG1, COL4A3, COL4A4, GLDC, HADHA, HADHB, HBA1, HBA2, IDS, IL2RG, KCNJ11, LAMA3, LAMB3, LAMC2, LRP5, MAN2B1, MCEE, MFSD8, MLC1, MMAA, MMAB, MMACHC, MMADHC, MMUT, MOCS1, MTM1, MTR, MTRR, NAGLU, NPC1, NPC2, NPHP3, NPHS1, NR0B1, OCA2, OTC, PAH, PCCA, PCCB, PEX1, PMM2, PPT1, PRF1, PTS, RAG1, RAG2, SGCA, SGCG, SGSH, SLC22A5, SLC24A5, SLC25A15, SLC26A4, SLC37A4, SLC45A2, SMN1, SMPD1, SPINK5, STX11, STXBP2, TCIRG1, TGM1, TJP2, TMEM216, TMEM67, TPP1, TYR, TYRP1, UNC13D, WFS1

Column: 41598_2025_99253_MOESM1_ESM.docx-1-Gene
Genes (18): ATP7B, CC2D2A, COL7A1, DMD, ETFDH, GALC, GJB2, HBB, IDS, IL2RG, OTC, PRF1, PTS, SLC24A5, SLC26A4, SMN1, TGM1, TYR
